Source: Rummagene, which extracts columns of genes from supplementary tables. Genes are given as human symbols even where the study used another organism, and not in the table's order.

Genes (16): HK2, OPA1, GPX4, SOD2, FIS1, GPX1, PFKP, MFN1, PKM, MFN2, PFKM, DNM1L, SLC2A1, SLC2A4, PFKL, SOD1
Column: 41598_2024_Article_69862.nxml-Table_1-Gene

Paper: PMC11329790
